Paper: PMC12674244
Source: Rummagene, which extracts columns of genes from supplementary tables. Genes are given as human symbols even where the study used another organism, and not in the table's order.

Column: LABT_35_2344210.nxml-Table_1-Gene
Genes (6): GAPDH, TP53, XDH, SREBF1, PPARGC1A, FABP3
